Paper: PMC3945204
Source: Rummagene, which extracts columns of genes from supplementary tables. Genes are given as human symbols even where the study used another organism, and not in the table's order.

Column: pgen.1004226.s009.xlsx-Screening_Info-Gene_name
Caption: siRNAs targeting 112 TFs for their efficiency in knocking down the target transcript (see **Table S1**)  Summary of factors targeted by siRNAs in our knockdown experiments. This table reports summary information for the 112 factors we targeted by siRNA. The columns are as follows: Column 1: “Gene name” – Name of factor targeted by the siRNA. Column 2: “ensGene” – Ensembl gene ID for the factor targeted. Column 3–4: “qPCR Forward Primer” & “qPCR Reverse Primer” – Sequence of primers used to evaluate the knockdown level by qPCR. Column 5: “Screen Kd %” – Knockdown level achieved at 48 hrs post-transfection for the targeted factor in the screening phase of our experiment. The knockdown level is relative to a control sample transfected in parallel with a pool of non-targeting siRNAs. Column 6: “Final Transfection Kd% (Ave. of Replicates)” – Knockdown level of the samples transfected for our experiment as measured by qPCR on RNA taken from the samples 48 hrs post-transfection. The knockdown level is relative to a control sample transfected in parallel with a pool of non-targeting siRNAs. Column 7: “Experimental Transfection Date” – The date on which the samples were transfected with siRNA. Samples were transfected on one of three different dates. Column 8: “Microarray Hybridization Date” – The date on which the samples were hybridized on Illumina HT-12 arrays. Samples were hybridized on one of three different dates.(XLSX)  Click here for additional data file
Genes (112): FOXA3, ETS1, GABPB1, EZH2, POU2F1, SP1, GATA3, NFYB, NR1D1, GTF2B, TENT4A, BMAL2, RAD21, PKNOX1, ZNF143, GTF2I, RXRA, RELB, IKZF3, BDP1, MEF2A, TRERF1, RFX1, MNT, PBX3, POU2F2, NFX1, SREBF2, NFKBIE, IRF7, CREBBP, SIN3A, LCORL, BATF, NFE2L1, ZHX2, SMAD3, GTF3C2, ESRRA, BCL3, NR2F6, SP4, IRF9, SP3, KLF6, BHLHE40, SREBF1, EGR1, STAT2, SPIB, IRF5, NR3C1, ZNF202, SOX4, CEBPZ, REL, TAF1, NFYA, NELFE, IRF2, NRF1, YY1, DIP2B, STAT6, JUND, IRF3, KLF13, IRF8, E2F4, TFDP1, PAX5, ZBTB38, E2F1, TFE3, KLF10, EBF1, EZH1, HNF1B, NFKB2, E2F3, STAT1, SPI1, TCF12, ETS2, IRF1, IKZF1, HCST, NFKB1, TFDP2, FOXO1, ZNF350, NR1D2, FOS, USF1, CTCF, HOXB7, CLOCK, EP300, MYC, NSD2, HEY1, RELA, BRF2, NFYC, E2F6, CEBPG, IRF4, SKIL, REST, NFKBID, BCL11A, SRF

Column: pgen.1004226.s009.xlsx-Screening_Info-ensGene
Genes (107): BRF2, IKZF1, NR1D2, ZHX2, BDP1, SREBF1, E2F4, HEY1, STAT2, NR3C1, STAT6, DIP2B, TFDP2, POU2F1, CREBBP, NFKB2, ESRRA, NSD2, SRF, CEBPZ, NFKB1, NR1D1, NFYB, MEF2A, SOX4, SPI1, NELFE, ETS1, MYC, NFYA, NFX1, RAD21, EZH2, SKIL, BATF, POU2F2, FOXA3, CTCF, BCL11A, IRF7, SREBF2, JUND, ZNF202, SP4, KLF10, LCORL, BCL3, TFE3, YY1, REL, CLOCK, RELB, KLF13, TAF1, IRF1, TRERF1, ETS2, NRF1, STAT1, SP3, ZNF143, RELA, E2F1, NR2F6, NFKBID, SP1, NFYC, TENT4A, GATA3, EZH1, BHLHE40, IRF4, FOXO1, EP300, IRF2, HCST, RFX1, GTF2B, CEBPG, REST, SIN3A, NFKBIE, NFE2L1, ZBTB38, PKNOX1, TFDP1, IRF9, USF1, BMAL2, PAX5, GABPB1, KLF6, IRF8, PBX3, SMAD3, IKZF3, TCF12, EGR1, MNT, IRF3, E2F6, EBF1, IRF5, GTF3C2, E2F3, RXRA, FOS

Column: pgen.1004226.s015.txt--TF
Caption: to 32.3% for the proximity-based definition. The results of this analysis are summarized in **Table S7**  Summary of overlap of binding and differential expression using ENCODE's DNase-based assignments of target genes for regulatory regions. Using DNase-based assignments of target genes for intergenic regions genome-wide, we assessed the overlap between factor binding and differential expression of factor binding in the knockdowns. The results are summarized in this table.(TXT)  Click here for additional data file
Genes (56): RXRA, USF1, CREBBP, TFE3, NR1D2, YY1, NFX1, E2F4, PAX5, E2F6, ZBTB38, IRF4, LCORL, RAD21, BATF, RELB, RELA, DIP2B, POU2F1, HCST, POU2F2, IRF8, NFKB2, CEBPG, NFYC, NR2F6, NR3C1, KLF13, BMAL2, SP1, IRF9, ESRRA, TCF12, IKZF3, IRF3, SKIL, EP300, EZH2, SREBF2, JUND, CLOCK, TFDP2, STAT2, IRF7, STAT6, IRF5, HOXB7, SP3, TAF1, BCL3, CEBPZ, ZHX2, TFDP1, FOXA3, NFE2L1, E2F1
